Paper: PMC9022833
Gene lists read by software from the paper's tables and supplementary files (Rummagene). Names were converted to human gene symbols, whatever the organism studied; row order is not kept.

Column: pone.0266897.s003.xlsx-SupTable3-Unnamed_12
Caption: A complete list of the analysed active substances and affected genes is provided in **S3 Table**  Active substances and differentially expressed genes.Not all probes identified as significant in LIFE-Adulte were available in LIFE-Heart. Some probes were not linked to a gene.(XLSX)  Click here for additional data file
Genes (377): ABCA7, ABCD1, ABCE1, ACKR3, ACTMAP, ACVR1B, ACYP1, ADAP2, ADORA3, ADRB2, AGPAT2, AGTRAP, AKAP11, AKIRIN1, AKR1C3, ALG13, AMPH, ANKZF1, ANXA1, APMAP, ARAP1, ARHGAP17, ARHGAP19, ARID5B, ARL1, ARL6IP1, ARMC1, ARMCX3, ARV1, ASGR2, ATP6V0A1, ATP6V0D1, AVPI1, B3GNT8, BATF3, BCL10, BCL11A, BEST1, BID, C11orf68, CABIN1, CAP1, CASD1, CASP1, CAVIN1, CBLB, CCL23, CCNJ, CD14, CD163, CD2BP2, CD44, CD47, CD79A, CD79B, CD86, CDA, CDC42EP3, CDC42SE2, CDIN1, CEBPA, CEBPE, CEBPG, CEMIP2, CEP104, CHD1, CHMP2A, CHMP6, CHST7, CIDEC, CITED4, CLDN23, CLDND1, CLOCK, CMTR2, COPRS, COQ2, CRBN, CS, CSTF2T, CTNNB1, CX3CR1, CXCL16, CXCR5, CXXC5, CYTH2, DCAF11, DDAH2, DDX21, DDX46, DDX47, DHX33, DNM1L, DPEP2, DUSP2, EBAG9, ECHDC3, EEF1E1, EIF3J, ELL3, ERCC1, ETS1, EXOC3, FAM133B, FAM20C, FBXO32, FCMR, FGL2, FPR3, FRAT1, FTH1, G6PD, GAPDH, GDPD3, GFM1, GOLPH3L, GON7, GPAM, GPATCH8, GPER1, GPR183, GTF3C5, GZMB, HACD2, HACD3, HDAC2, HDAC7, HHLA1, HLA-DOA, HLA-DRA, HLTF, HLX, HOXA6, HS1BP3, HSF1, HSPA9, IER3, IER3IP1, IFNG, IL10RA, IL17RA, IRF3, ISCA1, ITPK1, JAML, JOSD1, KCNJ15, KIAA0319L, KIF27, KIR2DL4, KIR3DL1, KIR3DL2, KLF4, KLHL5, KLHL8, LAIR1, LAMA5, LARP1B, LAT2, LCOR, LEO1, LMF2, LMO2, LRIG1, LRP1, LYL1, MAPK8IP3, MAPRE2, MARK4, MBNL2, MBOAT1, MCEE, MDH1, METAP2, METRNL, MGA, MGAT2, MGST1, MMP9, MOB3C, MPC1, MRPL23, MS4A1, MS4A4A, MSANTD2, MSL1, MSRB1, MTARC1, MYEF2, N4BP2L2, NACA, NCF1, NCKAP5L, NEK1, NIFK, NKIRAS2, NLRC4, NLRX1, NME1-NME2, NNT, NR4A2, NRBP1, NRG1, NRM, NSFL1C, NSMCE1, OGFR, OSBPL3, P2RY10, P2RY2, PADI4, PAICS, PAK1, PARPBP, PARVG, PCGF5, PDE4B, PDE4D, PDK3, PDXP, PEX14, PEX16, PFKFB2, PGGT1B, PGLYRP1, PGM2L1, PHC2, PHLDB2, PIK3R1, PINLYP, PKN1, PLA2G15, PMAIP1, PNMA1, PNPLA6, PPTC7, PREX1, PRKAG2, PRKCZ, PRNP, PRR5, PTGS2, PTPRO, PTRH2, PTS, PYCARD, PYCR1, RAB20, RAP2B, RAPH1, RBBP7, RBBP9, RBP7, RCHY1, RECK, REPS2, RGS1, RILPL1, RIOK1, RLF, RNASEK, ROMO1, RPL32, RPS5, RSPH3, S1PR1, S1PR3, SACS, SAMSN1, SAP30, SCAND1, SEL1L3, SEMA4D, SEMA5B, SEPHS2, SERPINB2, SERPINI1, SGTB, SH2B3, SH2D1A, SH2D2A, SH2D3C, SIGLEC8, SINHCAF, SLC19A1, SLC26A8, SLC27A3, SLC29A1, SLC38A1, SLC45A4, SLC9A7, SLC9D1, SLITRK4, SMIM19, SNX11, SNX4, SORT1, SPIRE1, SPNS3, SPRED1, SPRY1, SPTLC2, SQOR, SREK1, SRSF10, ST13, ST3GAL6, ST6GAL1, ST6GALNAC2, STEAP1B, STK24, STK26, STRAP, STRC, STX10, STX3, SWAP70, SYPL1, TAF1B, TAF3, TAGAP, TBC1D10C, TCEAL4, TCF7L2, TEX2, TFF3, TFRC, TGM3, TIMM23, TIPE2, TLR2, TLR5, TLR7, TM2D2, TMEM219, TMEM245, TMEM259, TMEM267, TMEM79, TNF, TNFAIP3, TNFSF13, TRAK1, TRAM1, TRIM2, TRIM23, TRIM44, TRIOBP, TRMT1L, TRUB2, TSHZ1, TSPAN13, UBA6, UBE2N, UBE2Q2, UBL7, UBN1, UBR2, UNC119, UNC13D, VAMP7, VHL, VMA21, VMO1, VPS18, VPS35, VWCE, YBEY, YME1L1, ZDHHC18, ZFP36, ZNF484, ZNF524, ZNF644, ZNF692, ZNF85, ZNHIT6

Column: pone.0266897.s004.xlsx-SupTable4-Supplementary_Table_4_Genes_with_differential_expression_caused_by_Carvedilol_Prednisolon_and_Timolol
Caption: full list of replicated genes and their effect strength and -direction is provided in **S4 Table**  Genes with differential expression caused by Carvedilol, Prednisolone and Timolol.We present results of LIFE-Adult and their replication in LIFE-Heart. Genes captured on multiple probes and are shown for each probe. Data sorted by LIFE-Adult q-value.(XLSX)  Click here for additional data file
Genes (50): ACVR1B, ADAP2, ADRB2, AKR1C3, AVPI1, BCL11A, CAP1, CD163, CDC42EP3, CEBPA, CEBPG, CEMIP2, CX3CR1, CXCL16, ECHDC3, FAM20C, FBXO32, GAPDH, GPER1, GZMB, HLA-DOA, IL10RA, JOSD1, KIR2DL4, KIR3DL1, KIR3DL2, KLHL8, LAIR1, LMO2, MBOAT1, METRNL, PDE4B, PTPRO, PTRH2, RAPH1, S1PR3, SAMSN1, SAP30, SH2D2A, SLC27A3, SLITRK4, SORT1, SPRED1, SPTLC2, ST3GAL6, TCF7L2, TEX2, TLR2, TLR7, TNFAIP3
